Paper: PMC8570042
Gene lists read by software from the paper's tables and supplementary files (Rummagene). Names were converted to human gene symbols, whatever the organism studied; row order is not kept.

Column: Table1.XLSX-Sheet1-Unnamed_0
Caption: Click here for additional data file
Genes (154): AARS1, AATF, ABCF1, AGGF1, AKAP1, AKAP8L, APOBEC3C, AQR, AUH, BCCIP, BCLAF1, BUD13, CDC40, CPEB4, CPSF6, CSTF2, CSTF2T, DDX21, DDX24, DDX3X, DDX42, DDX51, DDX52, DDX55, DDX59, DDX6, DGCR8, DHX30, DKC1, DROSHA, EFTUD2, EIF3D, EIF3G, EIF3H, EIF4G2, EWSR1, EXOSC5, FAM120A, FASTKD2, FASTKD4, FKBP4, FMR1, FTO, FUBP3, FUS, FXR1, FXR2, G3BP1, GEMIN5, GNL3, GPKOW, GRSF1, GRWD1, GTF2F1, HLTF, HNRNPA1, HNRNPC, HNRNPK, HNRNPL, HNRNPM, HNRNPU, HNRNPUL1, IGF2BP1, IGF2BP2, IGF2BP3, ILF3, KHDRBS1, KHSRP, LARP4, LARP7, LIN28B, LSM11, MATR3, METAP2, MTPAP, NCBP2, NIP7, NIPBL, NKRF, NOL12, NOLC1, NONO, NPM1, NSUN2, PABPC4, PABPN1, PCBP1, PCBP2, PHF6, POLR2G, PPIG, PPIL4, PRPF4, PRPF8, PTBP1, PUM1, PUM2, PUS1, QKI, RBFOX2, RBM15, RBM22, RBM27, RBM5, RO60, RPS11, RPS3, RPS5, SAFB, SAFB2, SBDS, SDAD1, SERBP1, SF3A3, SF3B1, SF3B4, SFPQ, SLBP, SLTM, SMNDC1, SND1, SRSF1, SRSF7, SRSF9, SSB, STAU2, SUB1, SUGP2, SUPV3L1, TAF15, TARDBP, TIA1, TIAL1, TNRC6A, TRA2A, U2AF1, U2AF2, UCHL5, UPF1, UTP18, UTP3, WDR3, WDR43, WRN, XPO5, XRCC6, XRN2, YBX3, YWHAG, ZC3H11A, ZC3H8, ZNF622, ZNF800, ZRANB2

Column: Table1.XLSX-Sheet1-Unnamed_2
Caption: Click here for additional data file
Genes (41): ADAR, CELF2, CNBP, CSTF2T, DDX54, DGCR8, DHX9, DKC1, EIF4A3, ELAVL1, EWSR1, FBL, FMR1, FUS, HNRNPA1, HNRNPA2B1, HNRNPC, IGF2BP1, IGF2BP2, IGF2BP3, KHDRBS2, LIN28A, MOV10, MSI1, NOP56, NOP58, NUMA1, OBI1, PTBP1, QKI, RBFOX2, RBM47, RBM5, SRSF1, SRSF10, SRSF3, TAF15, TARDBP, TIAL1, U2AF2, UPF1
